Gene lists read by software from the paper's tables and supplementary files (Rummagene). Names were converted to human gene symbols, whatever the organism studied; row order is not kept.

Genes (244): MUL1, DPYSL5, GNS, OAS1, PPEF2, PSMB7, TNFRSF10A, BMPR2, RPL34, KLF10, EIF4EBP2, FBL, RBM15, CSTB, CRTC1, ESPN, SCN1A, DNASE1L2, PSD4, PRNP, IL12B, TSC1, COPS2, PRMT5, IFNW1, ABCB1, PCDHA13, RIMS3, TREM2, LRPAP1, MARCO, PTK2, NME1, TAC3, VAMP2, BIRC3, KLF5, UHRF1, DEFB128, SOX13, HRH4, TYRP1, LRRK2, NRGN, IL33R, MYO6, CPA3, SERPINE3, BCL2L1, PIP4K2B, FRYL, TFE3, SH3D19, MTHFD1, LCT, HNF1B, PHKB, AGTR1, XPO6, FUS, PYCARD, CHST4, IL1B, NKX2-5, DHX34, FFAR4, UGT1A4, XPO1, USP40, IL15, H2AC13, MYO1E, DAG1, MRPS12, THAP5, AOPEP, HPN, SNX6, PLXNA2, SMAD6, CLPX, PER1, HIPK3, STK36, TAAR6, PPT1, PHKG2, HRG, ZNF622, BRD1, STK11, CSF2RB, LAMP5, TOPBP1, FZD4, TSG101, CDK1, CDK6, YWHAQ, RANBP1, TAL2, KCNK3, MAPK12, GRSF1, CHML, DOK1, FZD10, GNA11, ATG4D, NME8, KLHL20, MAP1A, NTF4, HAMP, ATP7B, RSPO1, CCND1, STAMBP, RAD51D, KCNA7, NRXN3, PFKFB2, IMPDH1, VEGFA, MYO5A, RHO, CLEC4M, ST8SIA6, CALM1, MAP3K3, HMGCR, PDE4B, SREBF1, WASHC4, PAX9, COX8A, FLT3LG, PYGO2, ARL6, RGS3, PRKAB2, CTBP2, DNAJC3, UCKL1, SOX30, MAPK3, TF, TREM1, XRCC3, APOA2, OR3A2, DMGDH, PLPP4, SEMA6A, GPR27, EHD1, KIF26A, PRKACA, CTNNB1, ZFYVE28, TRIM24, GCK, RXFP1, SNTG1, NDUFB11, EIF4H, TGOLN2, LDHA, THPO, MON1B, UBA7, WASF2, NUP85, YWHAZ, APPBP2, CD6, GNAI2, FOXO3, TFRC, PPIF, RELB, TRIM72, HBB, KMT2A, SLC39A1, KDM6B, CDK2, CCL7, RPS18, LRP5, CDIPT, TAF13, PSMC6, HOXB1, HPGD, MRPL2, HLA-DQB2, STAG2, SPTAN1, PPP2R1A, ATP2B3, ADRA2C, VAT1, FEN1, CLASP2, ZNF8, SCAMP5, CFAP410, GPC3, SLC9A3, CAPN11, P2RY1, CELA1, TUBA4A, MCF2L, NSF, NEU1, EPS8, PLA2G2A, NAP1L3, PSMD3, LPAR4, FOXN3, PPP2R1B, CD40, UPF1, MRPL14, NR5A1, PGLYRP2, LCOR, TGFBR1, CCNA2, PGLYRP4, PTPN6, PROZ, ZNF335, OFD1, PLA2G4B, TET1, ARHGEF9, TMEM106C, HGS, DDR1, FOXA2
Column: pone.0200003.s006.txt--Unnamed_634

Genes (235): MTMR2, CCL19, AKAP14, MPP2, SRI, MAP2K1, ACVR2B, GSTM3, CREB1, MYO1E, GNAQ, PMVK, MINK1, TRPM8, RHEBL1, TREX1, TAS2R46, AP3S1, POLR1H, SEMG1, CEP120, ACADM, GOLGA4, RHEB, IL20, SSTR5, GNMT, SMARCC1, AGA, SYT5, EGFL6, RNF123, SPOPL, VSIG4, DVL1, G6PC2, EIF3I, BCHE, SLC25A46, ERBB2, GABPA, H2BC17, SPNS1, NUP58, DYDC2, SPRED1, CSPG4, CRADD, TESC, THRAP3, EGFR, SNCB, HRC, ZFP91, ASZ1, AVPR1A, NXNL1, TMPRSS5, NCKAP1L, BMPR1B, NDUFS3, UQCC1, SORD, DEPDC4, ALOX15, CAPN11, SMAD6, PIAS4, HLA-B, CLTB, GDF9, HPR, XBP1, RIPK2, WEE1, DES, ZNF189, RLIM, DNAAF6, ADGRB3, SOCS5, S100A14, ESR1, RAB35, UBA52, EIF2B5, ATP5PO, HCAR1, KEL, TAF1, GOT2, HMGA2, DDX39B, CHRNB2, NTRK2, RPS29, MT3, PPARD, CYP3A4, CHERP, AGRN, SNX4, NOS1, ACD, TH, RPL32, EFNA4, IPO5, OVOL3, ERBB4, ATL1, NME1, PLAU, RNF103, COX6A1, CTNNBL1, OTOGL, S100A3, CAV1, NPS, NBN, CCL11, HDAC7, NMUR2, EREG, IRF5, IL21R, ACOT11, ATXN10, DGAT1, H4C11, MRPS34, ENAH, PTPN1, FOXO4, POLE, RAB33B, CCDC22, LEF1, KCNG2, SPOCK1, CSF1R, MOB4, GIGYF2, KDM6A, ARHGEF3, HDAC3, CREBBP, BOK, RPS7, EP300, SNAI1, ITGB2, ACSL5, TNFRSF4, HOGA1, LEP, UBR3, C2CD3, BTG2, MET, DMAP1, NFE2, ME1, EHMT2, WNT7B, TBC1D12, ST6GALNAC2, DLX2, SIRT3, IFNE, TNFRSF10A, ACSF2, SMARCB1, PRNP, EPN3, RASGRP1, HSD17B4, PLA2R1, DRD1, TSKU, MAP3K1, SFR1, RAPGEF2, KCNK7, KCNJ10, SLC9C1, PRKG1, PSIP1, SPATA31E1, ALOX5, WIPF3, GPC6, AP3B2, ZMYM4, NCK1, SLC6A2, DDR1, PANK1, NFATC2, TRPM4, LRP5, TCIM, SBDS, TBCB, TICAM1, DUX4, ANGPT4, ARHGEF2, SLC25A15, RBBP8, HMG20A, PRMT1, RTN4RL2, TRPV4, AKT2, SETD3, RPS3A, OAS1, ELP1, FZD10, PTGR1, KATNB1, SPTBN1, KCNJ11, CCR4, ABCB9, TNNT2, PSTPIP1, HPCA, H4C13, ABCB11, CATSPERB, CARS1, RAX2
Column: pone.0200003.s006.txt--Unnamed_635

Genes (234): PTPRJ, PFKFB4, INHA, CPNE3, CENPK, LILRB2, NDN, APOE, VEGFC, KDR, CHD5, LTF, HSPE1, NLRP1, GJB2, PSAP, CSF1, IFNA7, APOBEC3G, ABL1, EIF4G1, CLCN3, CDH1, SMARCB1, PPP2R5D, P2RY12, NODAL, FGA, PLCD3, ARV1, CDC37, IHH, COL2A1, PARK7, ZNF280A, LBP, FRS2, CAMK2D, ALKBH1, BMP4, EXT1, CD2BP2, DPP4, UGT1A1, MYO1D, MIF, TNP2, C3, RSRC1, NECTIN3, RAF1, UQCRH, DEDD2, COL6A3, OPN1LW, GADD45B, DDR1, BRCA2, NPNT, DOLPP1, OR10K2, PCSK5, WBP2, RSAD2, VAMP7, BTK, OPRM1, PSMB5, ZC3H7A, ROCK1, ADAM10, ADAM9, HHEX, ASIC2, H2BC1, LAMTOR3, CDK12, INS, RPSA, ALDH9A1, ZNF541, TYRO3, SEC24A, SF3B1, NEURL1, CDK5RAP2, NOP9, NDUFS1, AXL, DBF4, ATP6V0A1, RNF122, OCIAD2, H4C13, ERAP1, MYCL, KIR2DS5, PIK3CB, MED13L, MBD1, DYNC2H1, CCN4, RTF1, EPOR, IL5, UBE2A, ZNF629, SLC19A1, SELL, RPS27A, AKAP6, UMODL1, TOMM22, EML1, RPL14, SLC26A6, CNIH3, ACACB, OTULIN, SETDB2, IGBP1, PKD1, TAS2R14, IL17A, AKT1, CHST3, GSK3B, FZD5, ASRGL1, NOC2L, FRMPD4, MARK4, FAP, EML2, MUC20, GZMB, ARFGAP2, CSF1R, CCR7, GGPS1, AMFR, PSMC1, RNF180, HRG, GPAM, KRT15, ERLEC1, CDH3, PLA2G4A, SMURF2, BAIAP3, CALR, IL1RN, PLCXD3, UBE2O, HEY2, GPR149, NBN, BCL2L2, DCLK3, SLC26A5, CCDC39, CTBP2, DAPK1, EBP, ADSL, PGA4, PIGP, TMEM176A, SLC6A18, NABP2, ZMYND15, CCL1, PSMD7, HNRNPH3, RAB35, CLN3, MAP3K20, ADCY5, FFAR2, SLC29A1, OR1K1, TMEM185A, GABRG2, ANTXR1, GDNF, MPO, MDM2, EPHB4, RGPD8, ALDH3A2, WFDC10B, SMURF1, JKAMP, KIF3A, CD36, GABRD, SLC41A1, PITPNM3, S100A2, KCNK3, GRIN2B, SIL1, DNAAF5, TPST2, EIF3I, NACC2, DEFB135, MAP6, ITGB3, PCDHGB4, H4C14, LAMTOR4, FAM76B, MYO5A, STRIP1, PDIA6, MEFV, CAD, PARD6A, CCL3, KRTCAP2, CTRL, NDNF, THOC5, FEZF2, CITED2, DNMT3A, HSPD1, HPS4, MPZL1, KIF7, CYSLTR1, TOMM40
Column: pone.0200003.s006.txt--Unnamed_636

Genes (238): SLC16A14, HLA-DRB1, ACVR2A, KCNC2, ARNT2, STK32A, PIK3CA, ALOXE3, PTPMT1, PML, NBL1, SAR1B, PTK2, ABCA9, PRPF4, DEAF1, ADCY10, MTSS2, PSMC6, TXN2, IFNL3, RGR, KCNG2, KNG1, LECT2, LGALS9, MAGEA2, MAP4K3, HR, ERN1, BRCA1, PAQR8, PDK3, RAD21L1, POLR1C, CHRM2, ATP6AP1, SGSM1, AZU1, TRAPPC1, ADA2, VMA21, CD27, PPP2CA, PHKG1, GALNT14, PIK3C2A, CACNA1G, SH3RF1, UFSP1, CRMP1, FRS2, XDH, PTPN3, RAB11FIP3, AVPR1B, PYDC1, TAOK1, CXCL13, ACAN, SRR, KRT9, ILK, STOM, OR4N5, DACT3, SLC4A11, RHBDF1, SYT16, SEMA3B, ENPEP, SPI1, SHANK3, CCK, SEMA4F, HOXB5, GLI1, SAMM50, NUP93, RSL1D1, DAZ4, LTF, RGS17, PCDHGB1, SOX11, CPNE3, SNCA, CUL3, LRRFIP1, KLF10, DDAH1, GBX2, KCNJ15, CCL24, OXTR, ETV1, FASTKD5, CHD7, STIM1, TUT1, ADD1, SLC25A44, FGF8, PSMA5, RER1, CDK9, PHLDB1, LHX9, TLK2, UBE2L3, PPFIA2, PSMD9, ACTN2, TBXA2R, RMP64, MAP3K20, DYNLT1, HSPB1, OR8K3, SRP9, MAP3K5, TRPM2, ARHGEF5, CREB3L3, GREM1, DRD4, GABRA1, NLRC4, PPP6R1, CNOT9, FOLR1, JAK1, DAD1, AIFM1, PIP5K1B, HTRA1, VTCN1, CYP4F2, TSPYL5, PTGR1, EIF2AK4, ATP6V1G3, KLF4, SHC1, SLC52A3, PINK1, CXCL5, RAP1B, P2RX7, ARAP3, TRPC7, OR1D4, MAP2K2, SEC13, ARHGAP35, DOP1B, TCF20, TRAPPC4, GFAP, ENPP2, PLCD4, SEC62, CENPF, FEZF1, RPS4X, EPHA5, TAAR9, VKORC1L1, EFNB3, RAPGEF1, KIR3DL1, NRG1, EFEMP2, MSL1, UCP1, S1PR2, GBF1, BBS7, EQTN, SLC23A2, MAPK3, SMO, ALOX12, NDUFAB1, UXT, VAMP8, CTSK, ADAM17, SOX2, SLC33A1, ANKRD17, ELP1, VAV1, PRKCH, DPPA2, NR1I2, JDP2, LYN, SRC, MCM4, ABCD1, CUL1, GADD45G, MCM3, LMBRD1, CEBPD, PALLD, PROX2, PDGFB, LMTK3, CAMK2N1, SOAT2, NEURL1, MATN2, BCAP31, MOG, SEC24A, NKX2-3, CYP8B1, NTF4, MAGEA1, FLRT3, PKN2, DUSP5, CD81, CALCA, ATG5, OR4C5, HIBCH, OPRD1, PHF1, SYNE2, DBP, FAM9A, EGF, NOXA1, TREM1, RAB20
Column: pone.0200003.s006.txt--Unnamed_637

Genes (236): DBNDD2, FAM3B, IL4, CCL16, DHFR, PAFAH1B1, GALR2, ARHGAP17, RAB20, CCL23, TNF, SLAMF6, CDK5, DAPK3, A2ML1, CERK, PRM1, ASCC1, PDE8A, S100A10, CEP57, NT5E, TINF2, CCL19, PHYHIP, GRTP1, NPC1, KIR2DL4, BAK1, WFDC3, GLS, ECSCR, CNOT8, LAS1L, FBXL12, CRNKL1, PSMC1, EIF2B1, GNG8, DNM2, LIPG, GPI, SEMA5B, TOP2B, RRM2B, FNTB, MPRIP, NOC4L, MX2, ARRDC3, COX7A1, REG3G, PSAP, SAP18, PYDC2, GSTP1, TGFBR1, ATP5F1D, FSHB, SCO2, LUM, SOCS3, RAP2C, ARX, NKX2-2, M6PR, AGRN, PPP3CA, PFKFB2, HSPBP1, NLRP3, TEAD1, CHD6, TRDN, CHRNA2, NCOA1, HIP1R, OS9, KIF4A, RGS1, ESPL1, PCP4, LYNX1, THPO, PTAFR, BCL2L1, PPM1A, HIF1A, PRKAR1B, DFFB, TRIM31, PAK1, SPINT1, MAPRE3, MT1M, BEND6, NUP107, SULT2A1, DMAC2L, TNFRSF12A, OR56A1, PHLDA1, AACS, SLC17A2, ADCYAP1R1, RPS12, PTTG2, ZKSCAN3, TSC22D4, WNT6, SLC24A2, GNAQ, TAS2R13, SCARB2, AP3D1, RPS19, P2RX1, DLC1, MAVS, GLI1, KRTAP13-3, CLDN5, RSAD2, IGSF6, OR10AD1, AMPD1, PRKCH, AVL9, SIRT2, CSF1, OR8K1, HK3, FMR1, ALDH4A1, RAP1GDS1, MUC20, GLRA1, WNT7A, PIBF1, SPG21, TUBGCP5, CRTC2, AKAP5, HM13, METTL3, SLC16A8, RPS5, CALCA, CD3E, G6PC2, VAPB, SDCBP2, BEX1, CDK18, USP50, ESR2, RPS3, TOB1, NOTCH1, SLC2A4, BMPR1A, SIX4, NAMPT, STK16, MICA, OTOA, BIRC5, TLE4, TCF12, SNAP25, CLU, GZF1, TH, TACR1, SIRT1, UFC1, KCNB2, TXNIP, TRPC4AP, MPIG6B, SRP54, TNFRSF6B, DAG1, NHLH2, ETV5, RGP1, NEIL3, LEF1, DRC1, ARFIP1, EIF2B4, IL1A, KIFC1, TRIM6, ATP8B1, KCNIP3, PSMA6, CHTOP, EIF4ENIF1, ERCC1, CAPRIN1, BDKRB2, LGMN, CADPS2, EFNB2, NARS1, F11R, GPC1, UHRF2, MYH14, ADRA2B, UBE2D1, EIF4A3, MUC13, SLC10A2, CMKLR1, CHM, RAX, FOXK2, AURKB, MAN1B1, ARHGEF17, BRD7, CDC42EP5, OGFOD2, FOXO1, RPS15A, CERS1, ADAM2, CRPPA, OR1D2, BLK, RTN1, BCL2, NMUR2, NT5C1B
Column: pone.0200003.s006.txt--Unnamed_638

Genes (234): FGD6, TAAR1, CDC14A, HRAS, GPR55, SYT2, HEG1, RNF139, PSME4, SDC2, TAF2, GLRX2, GBF1, CCP110, CA5B, PPAT, AP3M1, PPARG, ALX1, DGKH, TXNDC11, NPPA, NR3C2, SLC8A3, NONO, MAPT, GINS4, FYN, TIGAR, GJB1, GABRA2, LPL, ADH6, TFAP2B, MAPKAPK2, PJA2, MRPL14, INF2, RAF1, GUCY1A2, PRICKLE1, FEN1, OLFM4, SIRT1, BCAN, PPARD, LY96, RLBP1, VPS18, LMO7, PLPP3, MESP1, SGK1, DNAAF5, AKR1C2, BAIAP2, CASK, MAP4K2, LIN28A, PTCHD4, NYX, MDM4, SMAD3, TRIM59, RPS27, CREM, ADCY1, HOXD9, MED1, NFASC, SBDS, ACVR1C, WDR44, TRMU, RAPGEF3, POGLUT1, ISLR, PNKP, RAD50, BUB1, GML, U2AF1, COTL1, SLC36A4, UBE2Q1, UBB, SCN1A, ITPR3, STAP1, ESRRB, XRCC4, BTK, MAGI1, HEYL, ENDOG, ARHGAP19, PIK3R1, EIF2AK2, CCNA1, SPART, SYN1, C4BPB, MSTN, SEMA5B, HCN3, DNMT3A, STK26, ATP5MC1, SLC12A7, ALOX15B, TRIM23, UNG, ADAM8, TRPM4, IPO13, RRAD, PMEPA1, HDGFL3, SGSM3, PLA2R1, CDC7, CDK9, VEGFA, PTK2B, ST3GAL5, GADD45A, CELA2A, HOXA5, SLIRP, NUP54, GPR45, IFNA13, DRD1, XDH, VAMP2, EDN1, DRD3, MAP4K1, PLK2, IP6K2, TLR3, CARTPT, RPS6KA4, NR1H4, KISS1, OR52E8, CLPP, ANKS1A, PPP3CB, ATP8A2, KRT18, EP300, APOE, PIGL, ELMO2, RTN4R, CUL1, RGS2, HPGDS, GLI3, FDPS, CPEB1, EIF3E, LIF, NRCAM, CASC3, SLC22A11, CENPT, NET1, WNT3A, ARNT2, SOD1, EPAS1, S100A12, HCK, H2BC1, MYO1B, CLEC4E, MED4, DPYSL2, GNAI1, BECN1, WNT5A, HS6ST1, ZNF584, TRAF6, OR4M1, ACTN2, TOM1, PARD6B, MBD3, NOL7, HOXC8, CLSPN, HSD17B4, FPGS, PKM, KRTAP8-1, CUL4A, SELL, POLK, TIMM10, CLEC4M, NOVA1, ASNSD1, APCS, CDK1, TH, WDR62, STK4, NAA10, MAFG, STAT1, APOD, USF1, PRODH2, AMN, ATR, SENP5, PIGT, DYNLRB1, ZMYND11, MYH15, CCR9, RPGRIP1, NLRX1, ECE1, DEFB103A, PTGFR, ITGB5, MYH7, TRHDE, ITPK1, C3
Column: pone.0200003.s006.txt--Unnamed_639

Genes (232): TRIM25, ZNF92, APP, ANKHD1, DDHD1, RNF19A, MMP9, ATAD3A, PKIG, ZAP70, BBS5, FURIN, EIF2B4, PDE6D, POLR2C, COPS8, TBX5, NPNT, YBX3, PTK7, MACROH2A1, MST1, TGFB3, CD79A, DENND6B, ANG, JMJD1C, TGFB2, CAPRIN1, TBC1D4, PGGT1B, H3-3A, EEA1, RASIP1, AKAP6, PLXNA3, PAX6, MRPL45, TNNT1, DAGLA, PTGS1, AKT2, REST, AP2M1, KLRC2, TBC1D7, TGFB1, PRKD2, ADAD1, HNF1A, PAX5, ETS1, MED25, L1CAM, RAC1, NACC2, SMC3, CAMK2N2, KCNQ5, CASQ1, RNF222, INS, TRIM28, MTHFD1, PKM, COX6B2, ST8SIA2, AFP, EPHA6, VAMP1, ITIH2, PSMD10, STAR, SPAG9, MINK1, ATP1B1, THBS1, MDH1, KPNA3, B4GALT4, COL1A1, AASS, CDK5, FKBP1A, IFT74, ATP6V1A, NECTIN1, TCERG1, AARS2, PITPNM1, NOS3, EFNB1, PBLD, TNFRSF6B, LCN2, PRDM6, RTN4RL2, RPL10, ITLN1, CORO1A, TSSK1B, TAOK2, RMDN3, CD40LG, PDGFC, ANKRD17, ZNF16, DMBT1, SF3B3, KCNQ3, PDE4C, PLAG1, CAT, THEM4, PLXNB3, AHR, SIN3B, ADGRG6, NR2C1, BMP4, PGAM5, DEFB114, RBM10, CXCL13, UBL4B, GLRA2, SLC16A2, TRIB1, FZD5, IDH1, BBC3, AMACR, CYBA, SEPSECS, CLU, CCL3L1, USP14, KCNE1, HSD17B13, ENTR1, EDN1, JUNB, PLA2G2C, PCP4, LRP5, ARHGEF18, DDX47, GALNT2, CDK2, PRKCD, PRPF40A, MUL1, CATIP, ASF1A, MTERF1, PPARGC1A, VPS37C, NFATC2, GRXCR2, P2RX7, TSPY3, FFAR1, RPL5, WNK4, ATP6V0D1, HSP90AA1, TRH, CCDC66, PIF1, NR2F1, OR52A5, NSDHL, CLN3, FMN2, RALGAPA1, LITAF, KCNIP2, RPL22, MAPRE1, CALM2, BCL2, FEZ1, BSN, LAMTOR3, URGCP, TUBB, TIGAR, TTLL5, NTHL1, CC2D2A, RBP5, MLXIPL, TYRP1, WNK1, THRAP3, PRKACG, FOXF1, HRAS, PVR, OR10H2, SNX17, SMPD4, STX3, POLR3F, EPHA5, IL9R, NPC1, PRAMEF11, NEUROD4, CDC42, GDNF, NEK5, MASP1, NEIL3, MAPK1, IL12A, DRC4, JMY, RGS4, CARS2, PPP3R1, DHCR7, COL8A2, USP3, BTG2, MDM2, ARSJ, STRN3, ACVR1C, NOD2, FOXO4, CABP4
Column: pone.0200003.s006.txt--Unnamed_640

Genes (237): RAB27A, ZNF711, ALG8, PDGFB, ATOH1, PSMB2, RPS18, TDP2, LRRK2, ASF1A, DTNBP1, PURB, IL1B, PPY, MAP1LC3B2, NUP42, ARHGAP44, CETN2, SNUPN, WNT5A, IQCB1, RHOV, KIFC3, DRD1, ARF3, BCAS3, DRD5, ATF2, OR2B6, AP3S2, CXCL2, SERPINF2, CCL15, ALDH5A1, COA6, CD274, ZNF213, PLXNB3, RPL18, SH3BP1, SH3BP4, E2F1, OR5M9, TGFBR1, LIMS1, SGK1, CHCHD3, RAB8A, ING2, TMEM176B, IHH, NTF3, LAMB2, CYP2A6, FBXO43, UQCRHL, DAXX, SLC22A7, OR10H5, EPHA6, EXOSC7, CANX, ATP5PD, EML1, SOCS2, HERC5, SCN1A, PCYT1A, LONRF3, HMGB2, EXOSC3, PANX1, SGPL1, REC8, FGF9, ADCY5, SLC6A3, EPCAM, EXOSC4, ZDHHC15, ZBTB49, CSF2RB, PRP4K, RBM5, ZNRF4, RPL35, SLC25A4, DHX16, KRT81, FKBP15, ZNF580, SCRIB, DCLRE1C, CAMK1D, TNFRSF21, TSC1, SLC22A24, SEC23IP, FLRT1, NRP1, POFUT3, TAS2R7, PTAFR, KCNJ4, NLRP10, DUSP2, ITGB2, TGIF2, DEAF1, TFPI2, EGR2, TSC2, FGF19, NRG3, DISC1, ARSB, DDX1, HSPD1, AK3, ANGPTL4, GRK7, CCAR2, MAN1A2, CASQ1, PEBP1, OR52L1, BACH1, POLN, IFIH1, CXCR3, GPR22, MSRB1, THBS1, PDE3B, UBA5, RORC, CDC6, UBR4, MAL, NPY1R, SYF2, JADE2, MGARP, MAP3K14, MAN2A2, PDPK1, RASAL1, EPS8L2, BEST1, MKS1, PHKA2, GHSR, GRIA1, CKB, CHEK2, MIS18A, TRIM5, NUP210L, CCL8, WT1, ASL, CARD8, APOB, GRM1, TFRC, RDX, RGS7, HSPB1, ACTG1, CIAPIN1, TAF9B, SMARCC1, WNT10B, ACSBG1, AUNIP, PODXL, MFRP, MED1, PIP4K2A, RBBP7, ERF, SPEF2, RNF14, CLIC2, SRC, PI4KB, ACSF3, UQCRC2, ZDHHC8, WDR75, RTTN, SERPINB9, EMP2, LTAP1, SFN, SMARCD3, CIB1, CLIC4, DOC2B, XCL1, HERC1, TRADD, PRKACA, ATP6V0B, TPRG1L, AREG, LEO1, HES1, SCYL2, RFX3, NDRG4, PLPP3, CCDC39, TBK1, ERCC3, MDFI, H1-10, IDNK, CLCN5, LRRC66, INHBA, ZDHHC3, KRT2, FEZ2, SUMO1, DCLK1, SOX2, TRPM8, EREG, TRIM72, STAB1, CYP27B1, SACK1H, ITGB3BP, LGALS16, CTSV, KANSL1
Column: pone.0200003.s006.txt--Unnamed_641

Genes (237): STX1B, CALR, ATAD3B, PSMD10, NDRG1, EFNA4, CDH24, AGTR2, GPC6, SACK1H, NLGN1, ADCY10, URAD, PRNP, BDKRB2, OR2T1, SETX, TRAF4, KIF14, RABEP2, MATN2, MAPKAPK3, COL12A1, CEP250, ATP1A3, BCL2L1, MRPL17, EVL, LARP4, PSMB6, ATF4, RHOU, DCXR, DIMT1, VAPB, ARHGEF19, ING2, MED21, TP53BP2, USP47, LIPF, LCK, COX18, KRT82, TIMP1, AKT2, SERPINB9, ADCY4, DRD1, FREM2, E2F7, RPS6KA2, FOXO3, CTR9, ITPKC, LTBP4, EDNRA, SLIT2, PIP5K1C, SPDL1, NDFIP1, B3GNT7, KLHDC7B, FABP7, RAB27B, ATP6V1E1, WDR75, PRAMEF25, RBMS2, ZFYVE27, CENPC, EREG, MALT1, CCL26, SGK1, KANSL2, OR4C3, IL13, AMIGO1, ZNF384, CHMP6, MASTL, TSC2, GPRC5B, SYNPO, UGT8, GOLGA3, MCU, NEUROG3, CNOT7, SLC8A2, CDC20, RPL7, GCM1, MED17, COQ6, RAD51B, FMR1, PRKAB2, DAPK1, EYA2, PMP22, RTP1, BMAL1, KRAS, LPXN, OR5V1, CR2, IQCB1, MTMR2, IFIH1, EPS15, HDAC9, SLC26A6, GAS6, PLVAP, IFNA16, TREM1, RGS12, PNKD, PLK4, GFAP, ID3, AREG, UBC, OR2AJ1, RCHY1, RBBP5, HSPA1A, SMCP, CDKN1A, PTF1A, HSD11B1, RBPJ, TRHR, TEC, CCL21, SCFD1, BRSK2, THBS2, TBC1D15, ANGPTL3, KBTBD2, ASCL1, TGFB3, DNMT3A, PTK2B, NFE2, CHD2, POMC, TRAF3IP2, SIX1, HSP90B1, RAB26, NBR1, DMBT1, DBNDD2, PLXNB2, TRIP10, MUL1, ADM, HSP90AB1, SYK, CHCHD3, TRAPPC10, OR2A1, TADA3, THRA, CDH17, CCNE1, SERPINA10, AKT1, DUOX1, CCL14, SH3GL2, USP25, BAD, CRTC3, PCF11, INHA, AP3S1, CTSF, STOX1, STAT2, PI16, FCN2, TBX2, TADA2A, WHAMM, SHISA2, AIDA, HTR3E, OR2T10, PCGF5, FZD1, IMMP1L, ODAD1, DPM1, PIK3C3, AGO1, AVPR2, SLC40A1, CRYAB, COPG1, BUB3, SPIN2B, HSD17B12, IL4I1, ERBB2, BCL11A, WNK4, RPL29, MAN2A1, FBXW8, ZNF350, MPL, DOCK7, SETD1A, SLITRK1, PDZK1, TBC1D26, NPRL2, HIPK2, PEX1, SCLY, THOC1, WFS1, IL18, GLRX5, PSMD7, HMGCR, DAB2IP, PEX16, CNTN5, KCNA2, PAK1, RBSN
Column: pone.0200003.s006.txt--Unnamed_642

Genes (231): BUB3, SMARCA2, C1GALT1, DOCK4, KRT1, NR1H4, HNRNPK, TIRAP, NSUN2, PLAAT3, RAC1, CDKN2A, MATN2, ADAMTS8, REXO2, NEFL, TBX4, ALCAM, TTLL1, RAB29, TUB, ARL6IP5, KCNMB1, PRKCE, MADD, RAC2, SEC61A2, TCAF2, MCOLN1, CELF1, IFNB1, NTF3, CPT1C, ZNF622, TRMT1, CIB1, GRB7, PBLD, IRAK3, KLHL42, CELSR2, SLC44A5, HSPH1, ACTA1, RAG1, ACACB, VTI1B, FAT1, PRKCD, PHF1, PKD2, WARS2, CHN1, TSHR, IL7R, ANKRD11, SLC9A7, APOBEC3G, RRAGC, AP4S1, BRCA1, RPS6KA3, TERF2IP, GTF3C4, CENPU, CCL5, BSG, NEDD4, DYNC2LI1, TPT1, CASP8, ROBO2, CD40LG, USP47, STAU1, CDKN3, NOS1, LRRK2, GJA5, ILF2, NOA1, ZNF586, TEKT3, UGT2A3, PSMC5, PIP4K2C, SBDS, ARHGAP5, RNF17, CHMP4C, RBCK1, UNG, PREX2, OTUB2, TSC22D3, VPS28, SRI, GCG, RNF4, TREM2, NUP35, RAB6B, KATNB1, TXK, PDPK1, CEP57, LRRTM3, DGKG, PNPLA6, CECR2, CYB5R3, ST3GAL6, MPC2, PANX1, RAP1GAP, CAMK2A, CACNA1E, ISLR, EPS15, UPP1, TNFRSF12A, MAP2K4, DRD2, ANK3, RGS7, CPEB1, VIP, H4C14, RBMS1, TSPY8, MGAT1, KCNJ3, SEMA3F, LRRC8D, SOX17, PRDM1, TREM1, DRD4, ULK2, PTGS1, PEX13, SYMPK, CAB39L, FADS3, IL10, SCG5, MAT1A, MSX2, TESC, PBX4, GFUS, PDGFRA, KIF23, INHBA, ASCC3, F2RL1, CUL3, SDCCAG8, ALDH3A1, PAIP2, CUL4B, EZR, OPRM1, S100A7, GSX1, UBE2J2, SLC25A48, P2RX7, CHODL, VPS35, NLRP4, KRT74, CST4, OR1N2, TESPA1, NPY, UQCRC1, NRXN1, GPC1, CTSV, MSR1, CADM3, SC5D, CD28, NFKB2, PACSIN2, USP27X, HLA-DMB, CFAP410, ACVR1, TEN1, ASF1A, CHRNA7, GZMA, TBXA2R, MED12, USH1G, FER, INPP5J, PAF1, SGK3, ALDH3A2, NRG1, CTSD, HEXIM1, MACO1, KIF14, LGALS9, PYCARD, C1QTNF2, CDS2, CCNL1, HPGDS, PDIA6, KCNQ1, RPS9, BAIAP2, ABL1, SENP2, DNAJA3, GSTP1, TUT7, TGFB1I1, KCNE5, OR7G1, CAMSAP3, ATP9B, TTC8, GPR35, RPL23A, RHO
Column: pone.0200003.s006.txt--Unnamed_643

Genes (237): MRPL37, MRPL10, CPOX, TRAM1, CYP11B2, SAV1, ANAPC13, BIN1, IL27, STRN, CYTH3, GLRX2, CYP17A1, KNSTRN, LATS1, FBXL4, SLC7A11, ENPP1, IL3, BIRC3, PPP1R15A, CHKA, WASF3, ESR1, MASP2, DUOX2, ONECUT3, TRPV1, IGF2, KIFC3, KLB, EPHA3, PCDH11X, ARC, SALL2, NUP62, CNOT8, CSRP3, CADM1, TNIP3, RPS6KB1, GPX1, OR4D10, TBC1D15, MAPK10, GCM1, ADGRB3, RIPK1, DESI1, TBX2, BARD1, EFNA1, PTPN20, LARS1, SMARCB1, DBF4, DNMT3A, TMX3, GSTM3, PLK2, GDNF, RAB7A, DEFB134, WDR83, ARFGEF2, SVIP, VANGL2, UNCX, MTMR2, ZNF143, EYA1, MAT2B, HCFC2, GPR157, H3C14, MMP13, SMPD2, ATP5IF1, CD177, NOD1, ANKRD2, OSM, RAD51D, RLN2, BBIP1, PYCARD, PARK7, KSR1, HOXC8, PADI4, ST6GAL1, DERL3, OR5B2, PBX3, PRKCG, CALR, TRAF2, NRXN3, IFT27, KRT9, G6PD, GTF2E1, POLR2J, ABCA1, SLC17A7, MANEA, SDF4, PPIAL4A, UCN, CNOT2, PFKM, PTK2B, SYNDIG1, GALNTL5, ITGA6, SLC27A1, ATP6V0A1, OAZ2, EEA1, VPS26B, SMG7, CREB1, PSMB2, PIK3IP1, SCRG1, CRHR2, MSN, FASTKD5, MOB4, CERS2, CNIH2, DKC1, ARFGEF1, ITGB1, USP7, AKT2, ACR, PTHLH, HPR, ADAM8, TMBIM6, SCYL3, ALOXE3, GPATCH4, ATP6AP1, COMMD1, MARK2, SLC11A1, NOTCH2, TACR1, ATXN7L3, TNFSF12, VEGFD, GABRB1, GABRA3, DOC2B, HPDL, CKB, TP63, PTGIR, RBPJ, GRK2, HEY2, PLA2G7, TSNAX, TSPAN2, NEU1, CPLANE2, RMND1, PRKACA, ENO1, DLG3, CFAP46, ATP2B2, FGF23, INPP5K, GRHL2, B3GALT1, CDKN1A, EXTL3, SEC16B, AKR1C1, OR3A1, VTI1B, PPP3CA, KRT8, DYNLRB1, VWA2, SEC22B, SRC, GTF2H2, GUCA1C, WDR81, EPHA8, ABCC11, RTN4, COL12A1, PPARGC1B, IFNG, TBX3, GSTA4, SPCS2, CD9, DPCD, CAPRIN1, STXBP5L, YTHDC1, TMED2, SLC30A8, TINF2, IGF1, NPPA, TANC1, NTRK1, YWHAE, KCNJ9, HDAC4, ALDH18A1, ACMSD, DUSP2, CCR1, CARD9, ENC1, TTYH1, PHF23, ATP5F1C, RNF175, SSH1, ITGAX, SMPD3, SPIN4, GLRB, HYAL2, SLC5A4, IRAK2, COA4, HDAC2
Column: pone.0200003.s006.txt--Unnamed_644

Genes (234): DNAH11, NPAS1, ANKFY1, CWC15, SPIN1, BLMH, CNTN2, GUCY2C, RPL18A, DPP10, C1QTNF1, DDX27, HOXB8, BARX2, NR2E1, TRIM49, RPLP1, PDE6C, PCDHAC2, IL20RB, COA8, OLFM1, CHMP3, CPAP, SERINC1, TAOK1, NOX4, TNK2, GOLPH3L, PYCARD, NLRC4, OR12D1, PKNOX1, TMSB15A, PRKACB, SIRT2, NRP1, KLHDC8A, NUP85, STAR, CHRNA6, PSMC2, TACR2, SLC17A9, PDE11A, OR6C1, WDR1, RAB14, YTHDC2, EPOR, IL12RB1, TLR5, HDHD5, GOLGA6L10, CDKN2D, TRIT1, TYMP, RHBDD1, TADA3, SPRY1, SMARCC2, TMEM170A, CHID1, SKAP1, KITLG, PMPCA, ITGB6, SYN1, VEZT, RFX4, KAT2B, FCF1, B3GALNT2, DSTYK, DHFR, HOATZ, CASC3, SEMA6C, PTP4A2, GRM7, GPD1L, AIF1, ABCA7, ING2, AMH, CKMT2, LYPD3, KCNE1, STUB1, NPFFR2, ADAMTS2, SLC26A6, P2RX4, LAMTOR4, MTHFD2L, NBEAL2, IL12B, CADM4, FOXO1, ANO6, IRF4, FZD4, ADAM8, SSTR5, MAPK9, JPH3, TACR1, NKX6-3, RAB20, DAP, LPL, RAB6A, SFPQ, TNN, AFAP1L2, OGN, THY1, DUS1L, ATOX1, CLEC7A, AKT1, UGT2B4, PRKCZ, EPS15L1, KCNJ2, IFNA10, IFITM3, MYBPH, NLRP5, SORL1, MADD, PNKP, CAMP, DPYSL2, CASP9, SCP2D1, LRP4, MAK, ITPKA, CDC42SE1, KIF1C, GFAP, MTOR, RELN, OLIG2, SPTLC1, H3C8, SPTBN5, RPS15, STING1, PSMB2, CREB3L2, EZR, RPL34, ZC3H7B, CYB5R1, TNFSF14, PCDH12, CD40LG, HSPA8, ENOPH1, CALR, CMPK1, PTH, MACROH2A1, GALR1, NCOA2, ATP7B, SHROOM2, MYO6, GTF2H4, TMEM123, PSMB3, KIF3B, CAT, MAPK8IP2, RASGRP1, LLGL2, ZFPM1, CPM, CNR1, ADCY5, PKD1L3, CHP2, LPAR3, RAP2B, AGRN, CHMP5, HEATR9, SCN4B, KCNC4, ATP7A, PINK1, PRPF40A, KIF20B, ANG, RUNX3, MITF, ERCC4, GRIK5, FXYD5, IGF1, STAT3, DUS2, RAF1, ITGB1, NFYC, SNIP1, CDC123, SORBS2, CNGB1, ANP32E, PRTFDC1, LATS2, SPAG9, FLOT2, PICK1, MAP1LC3B2, PRKAB2, ASIC2, FZD3, TOR1AIP1, GPS2, CSF2, AMDHD2, NUDT16, DEGS2, ROCK1, CCL3, PDX1, TINF2, PUM1, SPN, INSM1
Column: pone.0200003.s006.txt--Unnamed_645

Genes (237): HARS2, SLC25A16, SCO2, ADGRF5, SLC3A2, FOXO4, SH3YL1, EPHA10, FECH, PRPF19, RAB35, SRI, CRLS1, MAML1, PRKAB1, STAG2, NOTCH2, TST, SELE, CNR1, DCC, IL4, PTCH1, SMG5, SFRP1, SERINC1, BRAF, AURKA, WASF2, CXCL11, TICRR, TNFRSF11A, ENO1, RAP1GAP, LILRA5, TBC1D14, NF2, STK3, APOA2, MAP3K5, B4GALT6, CALM3, HDAC9, ALOX15B, TPM4, PRKAA1, GNG3, TNFSF13, LOXHD1, LIPN, HEYL, GLRB, UGT1A3, EP300, VCP, PIK3CG, CX3CL1, CBX1, RGSL1, ILDR2, DNM1L, LPL, TBC1D4, IFIT1, SYNJ2, C4A, KIF2C, RBM41, CACNA1C, REL, USP28, CIB1, OLIG3, BNIP3, CNTNAP4, IPO8, NHERF4, RIOK3, LAMB3, PADI6, PLVAP, SLC6A17, EDN3, SLC25A10, FPR1, SGK1, ELMO1, CPT1A, NCK1, CACNA2D2, TRIM9, EIF2AK2, DDX18, ELMO3, MAP2K1, UPP2, TBC1D2, PSMD6, FZD6, TYROBP, SLC6A8, CHMP5, HACD2, FGF1, PJA1, ARHGEF18, FLNB, GPC4, APOL2, TGFBR2, GALC, RB1, OPN1SW, RHOXF1, F2RL2, NLRC4, SWSAP1, COL5A1, SULT1A3, PINK1, H3C7, S100A10, LTBP3, RPA3, PLCE1, PLXNB1, CAMK2D, FLI1, KNG1, WWP1, PTCD1, SNTB2, NKX3-1, INHBB, NYAP1, RIN3, ABCC9, ATP13A1, RAB6A, CD1E, IL24, CXCL14, BCO2, RSPO2, KANK2, PLEK, ACOT1, ARNT, DUOXA2, RBPJL, USP47, TCIRG1, FBXO4, TOP2B, FAT1, TGFBR1, NDUFS4, RNF26, ARRB1, TOR1A, SERPINI1, RNF14, PRKACG, B3GAT2, PCGF6, AKT3, ITGA3, FOXA2, GNAZ, CALM1, GUCY2F, ATP1B1, LAMP1, WNT9A, TERF2, TNFRSF6B, MRE11, FAAH, PPP1R17, MEF2C, NCSTN, ACE, KAT2B, TBX3, MAP3K7, MUC17, CPA3, ADGRG5, PLPP1, RPL28, ABL1, KIF16B, NHERF1, KNTC1, MPP1, HNRNPC, ANXA2, LSM7, LNPEP, CFD, EPHA7, OR1J2, RGS12, CHIT1, CDK5RAP3, ALDH3A1, GNA13, FARP1, HSPA1A, RBPMS, CAMP, CST3, ABCD2, SLC25A22, NR1H3, PPP2R2D, POLR2H, CHMP2A, TUBB2B, CDC16, SCO1, STIM2, LCK, ATP1A2, PXN, HOXB3, SIRT1, DDX6, TES, NLGN1, BDKRB2, LOXL2, NLE1, ALOX5, MCPH1, SRCIN1, CAP1
Column: pone.0200003.s006.txt--Unnamed_646

Genes (235): LAX1, GAL3ST4, SPTBN2, GLI3, RPS6KA5, NADK2, MMP13, LSM5, MLST8, KIF3C, HCK, ESPL1, GALM, SLC9A7, CD9, GATA2, KL, HACD2, TMSB4X, NELFE, ABCC11, KIF11, CTSL, JAK1, SIX1, ATF1, PICALM, GSR, RAPGEF4, PID1, PLXNC1, RBMX, NAB2, MAP3K3, CNTNAP2, DPYD, N4BP2L2, JKAMP, MAT2B, TTF2, PCOLCE, FAS, NUP62, ONECUT1, MID1, TSPO2, NOS2, PHOSPHO1, ANXA7, VPS37B, WDR73, SH3GLB1, RGCC, S100A11, AKAP3, NUP98, SYT6, MST1R, CTSB, GADD45A, CDK5, HOXB13, OR8U3, DEGS2, GRK3, SPTBN4, SEMA3B, ASNS, TOP1MT, SOCS1, TWF2, TET1, OR10G9, PSMA5, POLR1B, PRG2, ACAT1, CRYZ, NISCH, ATP2A2, KIF15, EXD2, AXIN2, CTNNA1, CRNN, TBC1D2, STK39, USP1, EYA3, SPRTN, A4GNT, LST1, HOXD9, PLD6, SRSF6, ITIH3, NFKBIE, BCL6B, VPS53, SLC7A8, STX6, USP10, SLIT2, DAZ2, CAB39L, WRN, GTF2A1L, CDK6, KRT74, CSK, OR2AK2, COL1A1, OR4K3, MECOM, BDKRB1, TGFBR1, NPY, OSBPL7, ANO7, CD79A, TGFB1, HAVCR2, ITGAV, CTC1, WDR77, NR0B1, BMPR2, GOLGA5, CWC27, MRPL19, EGFR, RAP2A, TDRD7, MUSK, SOX9, MLXIP, PLK3, RPL17, INHBA, PLCG1, SLC15A3, FTSJ1, ZNF8, GFRA1, SOD1, TENM2, TMUB1, DMTN, RCHY1, SNAPIN, APOA4, OR1A2, ITGA3, GZMH, INO80B, C1QC, CXCL3, NUP50, ATP6V0E2, GJB4, CUX1, PSMD11, DMPK, PPM1E, PRKAR1A, ABL2, EHD3, CLSPN, BMP4, SIPA1, IMP3, LCA5, ALDH1L2, BPTF, GGTA1, TOP6BL, FIGLA, PRKACG, INPP5K, BCL3, FOXN4, ARL13B, CRIPTO, ESRRG, CEBPG, MRPL13, VWC2, DENND5B, RCC2, CRHBP, LY86, EHD1, SHC2, TPR, ASB5, HOMER3, TBX3, ADAMTS3, MTM1, CAMKK2, LIFR, B4GALT1, ARFGEF2, PAOX, ENG, CD74, DOCK9, HSPD1, AIFM2, MSH3, GGTLC1, USP22, GRIPAP1, SKI, TBC1D5, LRP4, UQCC5, AKT1, ADRA1A, DEFB106B, TALDO1, CALCA, NUP93, MMP25, ARHGAP4, ITGB1BP1, WFDC8, GABRB1, KRT16, KCNA7, PAFAH1B1, VDR, CRH, TRAPPC4, NOTCH4
Column: pone.0200003.s006.txt--Unnamed_647

Genes (234): MTA1, AXIN1, ULK1, BNIP1, HTR2A, CEL, USP17L2, VNN1, CCL18, MAP3K6, CRHR2, MTDH, OBSCN, POMC, CD63, MX1, BDKRB2, AGR2, SLBP, PLXNB3, GPAT2, CYB561, ACHE, QSOX2, ZNF304, RPSA, IRAK4, PALM, KAT2B, DUSP3, COPS7A, EFNB3, CRYAB, VAV1, SKIL, OSM, GRM2, BMPR1A, ANKRD13A, PLPPR5, RRM2B, KCNJ14, IL11, KIF4B, PIK3CG, NPC1, CCL24, SYTL5, IRS1, CLU, SPINK14, NR4A2, PDE6A, PRKAR1B, HMGCS1, THOC6, NDST1, TBC1D25, PRAMEF25, CASQ2, FBXW7, KRTAP5-6, LBP, LMF1, KITLG, SCFD1, NDRG2, F3, ELL3, SLX1A, SRF, SUPT3H, OTOF, PENK, CMKLR1, RNF213, PSMD9, NR1I2, ATP6V1E2, PSEN1, RASGRF1, GNB1, NCOA1, AVP, PRLR, STMN1, FZD4, PAWR, TBC1D3F, HSF4, LRRK2, MTX2, UBXN2A, OGT, MYO19, PPID, TGFBR2, SENP1, ABCF1, FGF8, MEN1, GRSF1, PPP2R5C, KIT, PTCD3, GPI, CDK5RAP3, HLA-DMB, ACADS, ANKRD33, DHX58, SERPINF1, FAM3D, SYVN1, VPS4A, BANK1, SIVA1, CTSB, PIK3IP1, ARF6, MITF, PTGER4, BACH2, SPAG4, DCN, CRABP2, KIF20B, SLIRP, ASIC3, BRCA1, PTGER3, SYT6, EGFR, DAAM1, NDUFA1, IGSF9, TRAPPC6B, TMEM38A, CNGA2, WASL, PELP1, GTF2F2, PIPOX, PLXNA3, DAZL, KIF18A, MALT1, CTSV, STAT3, SMC3, SMARCB1, TGFB1, HERPUD1, P2RY12, NLGN3, AKT1, CPNE9, CXADR, BCL6, CHMP3, TNNC1, SLU7, PHOX2B, UBE2G2, TG, FOXF1, PTPN6, KLRD1, DLX5, HTR2C, HDAC9, CHGA, NCK2, CNR1, USP16, SLC35B3, KMT2E, FBLL1, CTDNEP1, ROCK1, OR6C76, MAPK11, DMD, ZMAT3, CALCRL, DOP1B, CD34, SLITRK4, TNIP1, PHPT1, CSNK2A1, MTA2, KRT71, SMAP2, SCN3A, AKR1A1, ANPEP, QRSL1, PDE3B, EPHA2, MRPS25, PTK2B, P2RX7, GALE, MAP2, PTCH1, F2, RNF25, CDH6, MEF2B, PRKCE, ALDOA, ORM1, LRP1, MTPN, CHRNE, HNRNPR, PPP4R2, GSTA2, RPE65, GNB3, ZNRF3, UQCRHL, MDFI, PYGO2, TAF9, CD82, USP28, SSTR4, ABCD2, CCKAR, ABR, GATA2, CFAP126
Column: pone.0200003.s006.txt--Unnamed_648

Genes (231): VAMP7, TUT7, WNT3, SMARCA4, ACVRL1, AVP, SIX1, CAPG, MRPL49, SYTL4, RAB9A, CHKA, CALU, AKNA, NHLH1, HNRNPAB, CCR6, CHTF8, BDKRB1, PRKAB1, GPLD1, INSIG2, CNGA2, OR4D2, UBP1, EIF1AY, TRIP4, PTTG2, PRKAG2, CLEC4C, KCNK1, SLC25A3, CA1, SIAH1, SPAG9, LMNB1, IGFBP4, KAT2B, HMGB2, CCL18, LRP1, OR52M1, TSKU, LRRK2, NKX3-1, PEMT, POLR2C, ING4, ARFGAP1, PTGDS, LRIG1, GPR39, MYOG, AP1M2, CDC42, RAPGEF2, C1QA, PDGFRB, KCNH1, FAAP20, ADAM8, GOLPH3, CD74, PPP2R5B, USP20, TEX14, GM2A, PHLDB2, CD1D, SPTLC2, TWIST1, FHOD1, FEZ1, LDLR, MAPK12, CENPU, ANKRD54, PPARG, XBP1, COL16A1, PFKFB1, DAB2IP, MZF1, RBM45, CSPG5, PRKACA, NCEH1, RPS6KB1, GADD45B, TDRD1, VANGL2, KITLG, KAT5, INPP5A, BMPR2, SYNE4, ICOSLG, GIP, PML, IPO5, SNRPD1, PLXNB1, SAA1, SYMPK, PRKAR2A, IQCF1, NCOR1, EPHA5, ACVR2A, DHRS4, CCL25, UCP2, CDKL5, HSPH1, UVSSA, APPL2, HPX, OR5AU1, PPP1CC, OR9K2, GJB6, HAUS2, DNAH9, TP63, STXBP5, ACAD9, BAHCC1, COX6A1, SEC23IP, TRADD, MRPS10, SPHK2, COPG2, CUL4A, RANGRF, FBXO9, VASN, RAC2, PRKAA1, CPA5, CACNA1S, BTC, RAB8A, CDK9, CPT1A, HNRNPH2, LINGO1, NCKAP1L, LDHAL6B, RNF144A, ERBB3, SLC9A5, HGSNAT, KRT16, VTCN1, MRPL54, YWHAH, AFG3L2, P2RX1, CIB1, ALDH1L2, BCL6, NOLC1, G2E3, PTPRA, RHO, TRPM7, HEXA, NUDT19, CASP3, CLP1, ANXA2, MAP3K2, NIPSNAP2, BAK1, PHACTR3, CYP24A1, KIFAP3, DDB1, ANXA5, ARF4, PRDM16, ADCY3, GTF2F2, PSMD7, KLRK1, PSMD10, COL2A1, FXN, ADPRS, ANO9, SPA17, PTX3, KNG1, RANGAP1, SEMA6A, SFXN3, LRRC7, ABCB5, PROX1, PIK3R6, KDELR2, CEP20, EPHB1, MAGI2, FOXRED2, VCP, ABCA1, GORASP1, PRRT2, PTPN5, OAS3, DZIP1, ENY2, MAGEA3, RND3, WDPCP, OR51S1, CCNB1, HSPA1B, SIGMAR1, NOD2, MDM2, CPXM1, PDIA4, TUBGCP2, STX1A, BRCC3, GABRR1, NPR3, CARD8
Column: pone.0200003.s006.txt--Unnamed_649

Paper: PMC6049916 (part 115 of 145)
